Paper: PMC8159954
Source: Rummagene, which extracts columns of genes from supplementary tables. Genes are given as human symbols even where the study used another organism, and not in the table's order.

Column: 41598_2021_Article_90590.nxml--Gene
Caption: for further evidence of variants in the 8 replicated genes being relevant to early-onset CRC2**3**  Variants in the candidate genes in TCGA CRC samplesCHD1LERCC6ITGB7PTPN13SPATA20
Genes (5): ERCC6, SPATA20, ITGB7, CHD1L, PTPN13

Column: 41598_2021_90590_MOESM1_ESM.docx-1-Gene
Caption: presented with MMR-proficient tumours, assessed as the conserved expression of the four MMR proteins MLH**1**  Supplementary Information
Genes (246): DACH2, ASB14, GABRG2, TRMT10B, RNF207, MYOZ1, VRK3, PI4KB, SLC18A1, CPSF1, GRM8, OR1L3, KIFC3, FARP2, MYO5B, SLC45A2, YY1AP1, CA1, MFSD2A, NRK, BEND3, DENND4B, PTPN13, ANO2, GUCY2F, EDN3, NRXN2, GSTO1, VCF2, CASP8AP2, C20orf141, PRDM8, FGD6, CEP131, OR10G4, ZNF717, IGFLR1, CLDN34, TMPRSS11F, CLCN2, HINT2, LDHC, ESPL1, NOTCH4, DRD5, DMD, CLIC4, HYAL3, CCDC77, ZNF155, PKHD1L1, ENPEP, MID1IP1, TMEM247, APOB, FMN1, TCIRG1, TINAG, KANSL1, AKAP8L, DSG1, CHD1L, BCL9, CTSG, PEX11B, OR10Q1, LYVE1, ITGB7, ANKS6, PKDREJ, ASB18, ZNF280A, MUC7, NENF, NUDT13, ERCC6, SDSL, ZGRF1, GTF3C1, METTL2A, CYP2D6, MYO7B, CFAP58, UGGT2, DYNC2H1, RPL14, OR4F6, TKFC, CDK16, CMPK1, CCDC62, TCF3, CFAP61, SEMG1, STARD8, PRICKLE3, ENO3, TSPAN4, NUP155, TGS1, GPATCH8, TAMM41, USP9Y, FUT5, KDM1B, ACOX2, TRHDE, FRY, PTPRG, SLCO1B1, RPS6KC1, ZMIZ1, UGT3A2, ZNF473, RILPL2, ANKIB1, C16orf54, COL20A1, GLT8D1, ASCL3, SLC25A30, DNASE2B, CIRBP, MUC16, KCNK5, QRICH2, PDCD2L, IRAK3, DNAH3, ANKRD13D, NCR2, HAUS4, CFAP251, TRPM4, CFTR, ESRP1, NOX5, AFAP1L1, OR10Z1, RTL10, DEFB119, ATP10A, OR1A2, ZNF337, USP6, ABCB5, AGL, KDM3B, KRT6A, CLGN, DNASE1L3, OS9, CFAP47, OTP, ARSH, DECR1, GAS2L2, GUCY2D, SELENOV, SHC2, TRIM60, CLCA4, DNAH11, GPLD1, BCAP31, TDG, LDLRAD1, PDE4DIP, TBC1D25, TCEAL4, MYH8, TAS1R1, MYH1, WBP2NL, CHAD, OR4L1, STK26, FAM47B, MTCH2, NACA, ZFX, HOXC12, LRMDA, PIGG, CHD1, TRIM59, GOLGB1, CYP2J2, NOC3L, SYTL3, MRAP, CPT2, MASP1, MPO, OPRM1, USH1G, PNPLA1, LPCAT2, PLXNA3, APMAP, GLB1L2, KIAA1210, SLC9D1, TYRO3, OR13D1, DLK1, ABCB9, SPATA20, IKBIP, FAM124B, TMEM67, MUC20, NUP85, CLDN22, FRG1, LARS1, BRF1, PHKA2, ACSBG1, GFY, PYGB, SLC9C2, TSPAN15, TNK1, MED12L, DOCK6, FBXO32, R3HCC1L, WDR59, TET2, CP, OR2A5, WDR48, UBA1, TRIM32, C9orf57, JMY, BTNL2, ATP2A3, ENO4, TBC1D8, LARGE2, FBXL8, ZNF233, FRMPD3, PINLYP

Column: 41598_2021_90590_MOESM1_ESM.docx-4-Gene
Caption: presented with MMR-proficient tumours, assessed as the conserved expression of the four MMR proteins MLH**1**  Supplementary Information
Genes (7): SPATA20, TGS1, PTPN13, ITGB7, ERCC6, CHAD, CHD1L

Column: 41598_2021_90590_MOESM1_ESM.docx-5-Gene; 41598_2021_90590_MOESM1_ESM.docx-6-Gene
Caption: presented with MMR-proficient tumours, assessed as the conserved expression of the four MMR proteins MLH**1**  Supplementary Information
Genes (8): ERCC6, TGS1, PTPN13, ITGB7, CHD1L, SPATA20, CHAD, TDG
